Paper: PMC12104440
Gene lists read by software from the paper's tables and supplementary files (Rummagene). Names were converted to human gene symbols, whatever the organism studied; row order is not kept.

Column: 41419_2025_7711_MOESM1_ESM.pdf-2-Gene_name
Genes (8): FN1, CXCL1, VIM, TWIST2, CDH1, THBS1, CXCL6, SOX2

Column: 41419_2025_7711_MOESM1_ESM.pdf-7-Unnamed_0
Genes (8): KCTD5, PAK1IP1, POLR3H, NF2, FBXW7, RPP21, HNF1B, PLEKHA1
